Gene lists read by software from the paper's tables and supplementary files (Rummagene). Names were converted to human gene symbols, whatever the organism studied; row order is not kept.

Genes (7): HNRNPC, SDHA, YTHDF2, NDUFC2, GPI, NDUFA10, YTHDC1
Column: ijms-24-10111.pdf-0-Gene

Genes (8): METTL14, FTO, METTL16, ALKBH5, ZC3H13, WTAP, VIRMA, METTL3
Column: ijms-24-10111.pdf-1-Gene_Symbol

Genes (7): YTHDF2, YTHDC2, YTHDF3, HNRNPA2B1, YTHDF1, HNRNPC, YTHDC1
Column: ijms-24-10111.pdf-2-Gene_Symbol

Paper: PMC10299292
